Paper: PMC3597757
Source: Rummagene, which extracts columns of genes from supplementary tables. Genes are given as human symbols even where the study used another organism, and not in the table's order.

Column: v1.xml-Table_1-Set; v1.xml-Table_2-Set
Genes (17): CYP2E1, XPA, CYP3A4, MPO, GSTM1, CYP1B1, NAT2, RAD23B, MTHFR, NQO1, ERCC6, ERCC1, XPC, GSTT1, CYP1A2, ERCC5, GSTP1

Column: v1.xml-Table_3-gene
Genes (8): RAD23B, APEX1, ERCC1, MTHFR, XPA, XPC, ERCC5, ERCC6
